Paper: PMC9000134 (part 1 of 4)
Source: Rummagene, which extracts columns of genes from supplementary tables. Genes are given as human symbols even where the study used another organism, and not in the table's order.

Column: pcbi.1010013.s005.xlsx-A_Y2H-SI_ppi_classifications-Ensembl_1; pcbi.1010013.s009.xlsx-A_Y2H-SI_Illumina_expr_diff-Ensembl_1; pcbi.1010013.s009.xlsx-C_Y2H-SI_Fantom5_expr_diff-Ensembl_1; pcbi.1010013.s008.xlsx-A_Y2H-SI_GEO_expr_diff-Ensembl_1; pcbi.1010013.s001.xlsx-A_Y2H-SI-Ensembl_1; and 2 more
Caption: in Y2H-SI and 66% of PPIs in Lit-SI are considered to be weak interactions (**S5 Data**)  PPI classifications.(A) Y2H-SI. (B) Lit-SI.(XLSX)  Click here for additional data file
Genes (892): ABI1, ABI2, ABI3, ABLIM1, ACOT7, ACTB, ACTN1, ACTN2, ACTN4, AFF4, AIMP2, AKR7A2, ANKS1A, AP1B1, APPL2, AQP6, AQP9, ARAF, ARCN1, ARFIP2, ARIH2, ARL2BP, ARL3, ARPC5L, ASB15, ASB9, ASCL3, ASCL4, ASF1A, ASGR2, ASH2L, ASPA, ATF2, ATF4, ATG101, ATG4A, ATG4B, ATG5, ATOH7, ATP5F1D, ATP6V1D, ATP6V1G1, ATP6V1G2, AZIN2, BACH2, BAD, BAG4, BAG6, BAIAP2L1, BAK1, BANF2, BATF, BCL2A1, BCL2L10, BCL2L11, BCL2L2, BCL6, BECN1, BFSP2, BIRC2, BIRC7, BMAL1, BMAL2, BMF, BMI1, BNIP3L, BRIX1, BTBD3, BTG2, BUD23, BYSL, C1QTNF6, CALCOCO1, CALCOCO2, CAMK2A, CAMK2B, CAMK2D, CAP2, CARD10, CASC3, CAVIN3, CBFA2T2, CBFB, CBX5, CCND2, CCND3, CCNI, CCT4, CDC16, CDC23, CDC42, CDK16, CDK4, CDK6, CDKN1A, CDKN1B, CDKN2C, CDKN2D, CEBPG, CELF4, CELF5, CFL1, CFL2, CHFR, CHMP3, CHMP4B, CHRAC1, CIRBP, CKM, CKS1B, CKS2, CLEC1A, CLEC2D, CLK1, CLK2, CNNM1, CNOT3, CNOT6L, COPS2, COPS3, COPS4, CPSF6, CPSF7, CREB1, CREB5, CRMP1, CRTC1, CRX, CRYAA, CRYAB, CRYBA1, CRYBB3, CSNK2A1, CSNK2A2, CTIF, CTPS2, CUL3, CYTH1, CYTH2, CYTH3, CYTH4, DBF4, DDX17, DDX39A, DDX56, DDX6, DEF6, DENR, DES, DFFA, DHRSX, DLD, DPYSL2, DPYSL3, DRC9, DSTN, DVL1, DVL3, DYNC1I2, DYNLL1, DYNLT1, E2F6, EBF3, EED, EEF1B2, EFS, EIF2B4, EIF3L, EIF3M, EIF4A3, EIF4E, EIF4E2, ELOB, EMD, EOMES, EPAS1, EPC1, ESRRA, ESRRB, EXOSC5, EXOSC8, EYA1, EYA2, FARSB, FBP2, FBXL20, FERD3L, FFAR2, FGD2, FIGLA, FMR1, FNTA, FOSB, FOSL2, FOXH1, FUBP1, GABARAPL1, GABARAPL2, GABPB1, GABPB2, GCKR, GEMIN2, GEMIN7, GET3, GFAP, GINS2, GJA8, GJB2, GLRX3, GMPPA, GNAI3, GON7, GPN2, GPSM2, GRAP2, GRB2, GSC2, GSTA4, GSTA5, GSTM3, GSTM5, GTF2A2, GTF2E1, GTF2H1, GTF2H4, H2BC13, H2BC15, H3-3B, H3-5, HAND1, HBA2, HBG2, HBM, HBQ1, HBS1L, HBZ, HEBP2, HEXIM2, HNRNPC, HNRNPCL1, HNRNPH1, HOMER3, HOOK1, HOXA1, HOXA5, HOXB5, HOXC5, HOXC8, HOXC9, HSPA2, HSPA8, HSPB8, HUS1, HYCC1, HYCC2, ID1, ID3, IFIT3, IFT25, IGBP1, IGF2BP3, IK, IKZF1, IKZF3, IL16, ILK, IMPA1, IMPDH1, ISL1, ISL2, JUNB, JUP, KANK2, KARS1, KATNAL1, KCNA1, KCNJ2, KCNJ5, KCNN1, KCTD1, KCTD10, KDM1A, KEAP1, KHDRBS2, KLHL12, KLHL2, KLHL20, KLHL24, KLRC1, KPNA6, KRR1, KRT1, KRT13, KRT14, KRT15, KRT16, KRT18, KRT19, KRT2, KRT20, KRT24, KRT25, KRT26, KRT27, KRT28, KRT3, KRT31, KRT32, KRT33B, KRT34, KRT35, KRT36, KRT37, KRT38, KRT39, KRT4, KRT40, KRT5, KRT6B, KRT6C, KRT71, KRT72, KRT73, KRT74, KRT75, KRT76, KRT77, KRT78, KRT79, KRT8, KRT80, KRT82, KRT83, KRT85, KRT86, LAMTOR3, LAMTOR5, LDB1, LDHB, LHX2, LHX3, LHX4, LHX6, LHX8, LHX9, LIN7A, LIN7B, LIN7C, LMNB1, LMO1, LMO2, LMO3, LMO4, LMX1B, LNX1, LPXN, LRRC40, LSM1, LSM3, LSM5, LSM6, LSM7, MACROH2A1, MACROH2A2, MAD1L1, MAD2L1BP, MAGOH, MAGOHB, MAP1LC3A, MAP1LC3B, MAP2K5, MAPK1, MAPK3, MAPK6, MAPK8, MAPK9, MAPRE1, MAPRE3, MAT1A, MAX, MBD2, MBD3, MCM2, MEIS2, MEOX1, MEOX2, METTL1, METTL5, MICALL2, MID1, MID2, MIF4GD, MOB2, MRGBP, MRPL11, MSC, MSX2, MTMR7, MTMR9, MYD88, NAA15, NAP1L2, NAPB, NCF2, NCK2, NDUFA5, NDUFB2, NECAP1, NEFM, NELFCD, NEUROD1, NEUROD4, NEUROG3, NFKBID, NFYA, NFYC, NGLY1, NHLH2, NKX2-4, NKX2-5, NME4, NPM2, NR0B1, NR0B2, NR1H2, NR1H3, NR1H4, NR2C1, NR5A1, NRIP1, NUBP2, NUFIP1, NUP50, NUP54, NXT1, NXT2, OAZ3, ODC1, OPRM1, OSGEP, OTUB1, OVOL2, PACRG, PACSIN1, PACSIN2, PAFAH1B3, PAK3, PAK4, PAK5, PARD6B, PARVG, PATZ1, PAX6, PBX4, PCGF1, PCGF3, PCGF5, PCGF6, PCNA, PCSK5, PCYT1B, PDCD4, PDE6D, PDZD11, PEF1, PER2, PEX3, PFDN2, PFDN4, PFDN5, PFKFB1, PFKFB4, PGAM2, PGBD1, PGGT1B, PGRMC1, PHC1, PIAS2, PIK3R1, PIK3R3, PITX1, PLAGL2, PMF1, PNO1, PNRC2, POGZ, POLE2, POLE3, POLE4, POLR2J, POP7, POU6F2, PPARGC1A, PPP1CA, PPP1CB, PPP1CC, PPP1R13B, PPP1R16A, PPP1R16B, PPP1R2C, PPP1R3B, PPP1R7, PPP1R8, PPP2R1A, PPP2R5B, PPP3CA, PPP3CC, PRDM14, PRDM6, PRIM2, PRKAA2, PRKAB1, PRKAB2, PRKACA, PRKACB, PRKAG3, PRKAR1A, PRKAR2B, PRMT8, PRPH, PRPS1, PRPS2, PRPSAP2, PRTFDC1, PSEN1, PSMA2, PSMA3, PSMA4, PSMB1, PSMC1, PSMC2, PSMC4, PSMC5, PSMC6, PSMD11, PSMD4, PSMD7, PSMD9, PSME1, PSPC1, PTK6, PTP4A1, PXN, PYGL, PYGM, RAB11A, RAB11FIP2, RAB14, RAB19, RAB1A, RAB1B, RAB25, RAB27A, RAB27B, RAB3A, RAB3B, RAB3C, RAB3D, RABEP1, RABGGTA, RAC2, RAD23A, RAD23B, RAD51D, RAN, RAP2A, RARA, RARB, RARG, RARS1, RASAL3, RASSF1, RBAK, RBBP4, RBBP5, RBFOX2, RBM3, RBPMS, RBSN, RBX1, RFC3, RFC5, RGL3, RHOA, RHOJ, RHOQ, RHOV, RHOXF2, RING1, RIT1, RIT2, RNF11, RNF125, RNF126, RNF144A, RNF2, RNF4, RNF7, RNF8, RNMT, RPA2, RPP25L, RPP30, RPRD1B, RPS27A, RPS6KA2, RRAS2, RUNX3, RUVBL1, RXRG, RYBP, S100A1, S100A13, S100A16, S100A3, S100A7, S100A7A, S100B, S100P, S100Z, SAT1, SCAND1, SCMH1, SCML1, SCML2, SEC23A, SEC23B, SENP1, SEPTIN1, SEPTIN11, SEPTIN12, SEPTIN2, SEPTIN3, SEPTIN6, SERGEF, SF3B2, SFMBT2, SGTA, SH2D4A, SH3BP5L, SH3D19, SH3GLB1, SH3RF1, SH3YL1, SIM1, SKA1, SKP1, SLC7A11, SLC7A8, SMAD1, SMAD4, SMAD9, SMAP2, SMARCB1, SNAI2, SNAP23, SNAP25, SNAP29, SNRPA, SNRPB, SNRPD2, SNRPF, SNRPG, SNW1, SNX1, SNX32, SNX4, SNX6, SORBS3, SORT1, SOX10, SP4, SPC25, SRP14, SRSF10, SRSF3, SRSF4, SRSF7, SRSF9, SSBP3, SSBP4, STAM, STAM2, STAU1, STK24, STN1, STX10, STX12, STX16, STX1A, STX1B, STX2, STX4, STX7, STXBP1, SULT2A1, SULT2B1, SUMO1, SUV39H1, SYTL4, TAF6L, TARBP2, TARS1, TARS2, TAX1BP1, TBP, TBPL1, TBX15, TBX19, TBX22, TCF12, TCF21, TCF3, TCF4, TCF7L2, TEAD1, TEAD2, TEAD3, TEAD4, TERB2, TFDP1, TFDP2, TIAL1, TINF2, TNFAIP1, TNIP3, TNNC1, TNNT1, TNNT2, TNPO2, TOB2, TP53BP2, TPM3, TRA2A, TRA2B, TRADD, TRAF1, TRAF2, TRAF5, TRAPPC3, TRAPPC5, TRAPPC6A, TRIB3, TRIM2, TRIM21, TRIM23, TRIM3, TRIM35, TRIM41, TRIM50, TRIM62, TRIP13, TSG101, TSNAX, TSPYL2, TXK, TXN, U2AF2, UBA3, UBA7, UBC, UBE2D1, UBE2D2, UBE2D3, UBE2D4, UBE2E2, UBE2E3, UBE2I, UBE2J2, UBE2K, UBE2L6, UBE2W, UBE3A, UBL4B, UBQLN1, UBQLN2, UBTD1, UBXN7, UCHL5, UNC119, USH1C, USP18, VAMP3, VAMP4, VAV3, VCP, VDR, VEZF1, VGLL1, VIM, VPS25, VPS35, VPS36, VTA1, VTI1B, WASF3, WASL, WDR20, WWTR1, XIAP, XPO7, XRCC4, XRCC5, YAF2, YY1, ZBTB16, ZBTB17, ZBTB18, ZBTB24, ZBTB25, ZBTB26, ZBTB32, ZBTB43, ZBTB47, ZBTB48, ZBTB49, ZBTB6, ZBTB7B, ZBTB8A, ZFP1, ZFP41, ZIC1, ZKSCAN4, ZKSCAN8, ZNF114, ZNF143, ZNF174, ZNF19, ZNF20, ZNF202, ZNF213, ZNF232, ZNF24, ZNF250, ZNF263, ZNF264, ZNF275, ZNF276, ZNF286A, ZNF317, ZNF343, ZNF383, ZNF394, ZNF408, ZNF410, ZNF417, ZNF426, ZNF436, ZNF438, ZNF444, ZNF446, ZNF449, ZNF473, ZNF48, ZNF496, ZNF497, ZNF524, ZNF526, ZNF547, ZNF552, ZNF57, ZNF572, ZNF581, ZNF587, ZNF620, ZNF629, ZNF639, ZNF648, ZNF660, ZNF668, ZNF71, ZNF710, ZNF76, ZNF764, ZNF768, ZNF774, ZNF792, ZNF829, ZNF835, ZNF837, ZNF85, ZSCAN1, ZSCAN12, ZSCAN18, ZSCAN21, ZSCAN22, ZSCAN23, ZSCAN29, ZSCAN30, ZSCAN32, ZSCAN9, ZXDC

Column: pcbi.1010013.s005.xlsx-A_Y2H-SI_ppi_classifications-Ensembl_2; pcbi.1010013.s009.xlsx-A_Y2H-SI_Illumina_expr_diff-Ensembl_2; pcbi.1010013.s009.xlsx-C_Y2H-SI_Fantom5_expr_diff-Ensembl_2; pcbi.1010013.s008.xlsx-A_Y2H-SI_GEO_expr_diff-Ensembl_2; pcbi.1010013.s001.xlsx-A_Y2H-SI-Ensembl_2; and 2 more
Caption: in Y2H-SI and 66% of PPIs in Lit-SI are considered to be weak interactions (**S5 Data**)  PPI classifications.(A) Y2H-SI. (B) Lit-SI.(XLSX)  Click here for additional data file
Genes (902): ABI2, ACD, ACOT12, ACTG1, ACTN3, ACY3, AIMP1, AIMP2, AKAP19, AKR7A3, ANAPC13, ANKRD55, ANKS4B, ANKS6, AP1B1, AP1G2, AP3M1, APPL1, AQP1, ARFIP1, ARFIP2, ARHGAP22, ARHGEF2, ARIH2, ARL15, ARL16, ARL2, ARL3, ARNT2, ARPC4, ASB13, ASCL3, ASCL4, ASF1A, ASH2L, ASPSCR1, ATF2, ATF5, ATG13, ATG4B, ATP5F1E, ATP6V1E2, ATP6V1F, AZIN1, BAG4, BAG6, BAIAP2, BANF1, BCL2A1, BCL2L1, BCL2L11, BCL2L2, BCL6, BCL6B, BDNF, BFAR, BFSP2, BMAL1, BMI1, BNIP3, BOLA1, BOLA2B, BOLA3, BOLL, BPGM, BTBD1, BTBD2, BTBD3, BTBD6, C1QTNF1, CAB39, CALCOCO2, CALM1, CALM2, CALM3, CAMK2A, CAMK2D, CAMK2G, CARD9, CASP9, CAVIN1, CBFA2T3, CBFB, CBX1, CBX3, CCND3, CCNI, CCT2, CDC26, CDC7, CDK18, CDK3, CDK4, CDK5, CDKN1A, CDKN2B, CDKN2C, CDKN2D, CEBPG, CFL1, CFL2, CHFR, CHMP1B, CHMP4A, CHMP6, CHN1, CKMT1A, CLEC12A, CLEC17A, CLEC2A, CLEC7A, CLK2, CLK3, CLOCK, CNKSR1, CNNM1, CNOT2, CNOT7, CNOT8, COPB1, COPS2, COPS6, COPS8, CREB1, CREB5, CRTC2, CRYAA, CRYBA1, CRYBB2, CSNK2B, CTIF, CTNNA3, CTNNBIP1, CTPS1, CUL2, CUL5, DARS1, DAXX, DCP1A, DDX19B, DDX39B, DDX6, DES, DFFB, DNAL1, DNAL4, DPH3, DPY30, DPYSL2, DPYSL3, DPYSL5, DR1, DRAP1, DSTN, DUSP10, DUSP16, DUSP4, DVL3, DYNLT1, DYNLT2B, DYNLT3, E2F4, E2F6, EBF2, EBNA1BP2, EDC3, EEF1G, EIF2B2, EIF3F, EIF3K, EIF4A2, EIF4A3, EIF4EBP3, EIF4ENIF1, ELL2, ELOC, EPAS1, ESRRA, ESRRG, EXOSC1, EXOSC8, EZH1, EZH2, FARSA, FBLIM1, FBP1, FBXL12, FBXL14, FBXL2, FBXL5, FBXO17, FBXO2, FBXO27, FBXO4, FBXO44, FBXO6, FERD3L, FHL2, FIGLA, FNTA, FNTB, FOS, FOSB, FOSL1, FOXD2, FSD2, FUBP1, FXR1, FXR2, GABARAPL1, GABPA, GATAD2A, GCK, GEMIN6, GET4, GFAP, GGA3, GIGYF1, GINS4, GJA5, GJB1, GJB2, GLMN, GMPPB, GPANK1, GPN1, GPS1, GPSM2, GRB2, GSTA2, GSTM2, GSTM3, GSTM4, GTF2A1, GTF2E1, GTF2E2, GTF2H5, H2AB3, H2AC8, H2BC15, H4C8, HAND1, HAND2, HBA2, HBB, HBD, HBE1, HBG2, HBM, HBZ, HESX1, HEXIM1, HGS, HIC2, HNRNPCL1, HNRNPCL2, HNRNPF, HOMER1, HOOK3, HOXA1, HOXB2, HOXB5, HOXB9, HOXC5, HOXC8, HOXC9, HOXD3, HOXD4, HPRT1, HSD17B11, HSPA1A, HSPA1B, HSPA1L, HSPA6, HSPB7, HYPK, ID1, ID3, IFIT1B, IFIT2, IFT27, IKZF1, IKZF3, IL16, ILK, IMPA2, IMPDH2, INKA1, INSC, IRAK4, IRX6, ISG15, ISX, JUN, JUNB, JUP, KANK2, KAT5, KCNA10, KCNA3, KCNJ15, KCNJ18, KCTD10, KCTD13, KCTD15, KEAP1, KHDRBS3, KLF1, KLF15, KLHL12, KLHL2, KLHL3, KLHL38, KLRC1, KLRG1, KPNA1, KPNA2, KPNA3, KPNA4, KPNA5, KRT1, KRT13, KRT14, KRT15, KRT16, KRT19, KRT2, KRT20, KRT24, KRT25, KRT26, KRT27, KRT28, KRT3, KRT35, KRT38, KRT39, KRT4, KRT40, KRT5, KRT6A, KRT6B, KRT6C, KRT71, KRT72, KRT73, KRT74, KRT75, KRT76, KRT77, KRT78, KRT79, KRT8, KRT80, KRT81, KRT82, KRT83, KRT85, KRT86, L3MBTL3, LAGE3, LAMTOR2, LAMTOR4, LDB1, LDB2, LDHA, LEMD3, LHX1, LHX2, LHX3, LIG4, LIMS1, LMNB2, LMO1, LMO4, LMX1B, LOC102724594, LOC102724652, LPAR3, LPXN, LRSAM1, LSM2, LSM3, LSM4, LSM6, LSM7, LTV1, MAD2L1, MAD2L1BP, MAGI2, MAJIN, MAP1LC3C, MAP2K2, MAPK1, MAPK7, MAPKAPK5, MAPRE1, MAPRE2, MAT2A, MCL1, MCTS1, MEIG1, MEIS2, MEOX2, MICALL2, MID1, MID2, MIP, MIS12, MLPH, MORF4L1, MORF4L2, MOS, MPP7, MRPL54, MSC, MSX2, MTA1, MTMR6, MTMR9, MYC, MYRIP, NAE1, NAP1L1, NAPB, NCF1, NCK1, NCKIPSD, NDUFB7, NDUFS3, NEFL, NEFM, NELFA, NEUROD1, NEUROG1, NFRKB, NFYB, NFYC, NGLY1, NHLH2, NKX1-2, NKX3-1, NME1, NME7, NOB1, NONO, NOTO, NPAS2, NPM1, NR0B1, NRAS, NUBPL, NUDT21, NUP50, NUP58, NUP62, NXF2, NXF3, OAZ3, OTP, OTUB1, PACSIN1, PACSIN3, PAFAH1B2, PAK2, PAK5, PARD6B, PARVA, PATZ1, PBX1, PBX2, PBX4, PCBP1, PCGF2, PCGF3, PCLAF, PCNA, PCSK6, PCYT1A, PDCD4, PDCD6, PDE6D, PDHX, PDLIM7, PEA15, PELO, PER1, PEX19, PFDN2, PFKFB1, PFKFB3, PGBD1, PGRMC2, PIK3CD, PITX2, PKIA, PKNOX1, PKNOX2, PLEKHG4, POGZ, POLE, POLE3, POLR1C, POM121, POP5, POP7, POU2F1, POU6F2, PPARG, PPIL1, PPP1CA, PPP1CB, PPP1CC, PPP1R2B, PPP1R3B, PPP2CA, PPP2R1A, PPP2R5D, PPP3R1, PPP3R2, PPP4C, PPP6C, PRDM14, PRIM1, PRKAA2, PRKAB2, PRKACA, PRKAG1, PRKAR1A, PRKAR1B, PRKRA, PRMT1, PROP1, PRPH, PRPS1, PRPSAP1, PRPSAP2, PSENEN, PSMA1, PSMA6, PSMA7, PSMB4, PSMC3, PSMC5, PSMC6, PSMD10, PSMD14, PSMD2, PSMD4, PSME2, PTP4A2, PUF60, PXN, PYGB, PYGL, RAB11B, RAB11FIP2, RAB25, RAB3D, RAB3IL1, RAB3IP, RAB4A, RAB4B, RABGGTB, RABIF, RAC3, RAD23A, RAD23B, RAD9A, RAMAC, RAN, RARA, RARG, RASD1, RBM47, RBM8A, RBMX, RBMY1F, RBPMS2, RCOR3, RFC4, RGL1, RGL3, RGS14, RHOJ, RHOXF2, RING1, RND1, RNF11, RNF115, RNF125, RNF138, RNF166, RNF181, RNF2, RNF208, RNF25, RNPS1, RPA1, RPH3A, RPH3AL, RPP14, RPP25, RPRD1A, RPS14, RUNX1, RUVBL2, RXRB, RXRG, RYBP, S100A1, S100A10, S100A14, S100A2, S100A3, S100A4, S100A9, S100P, S100Z, SAT2, SCAND1, SCX, SEC23B, SEC24D, SEPTIN1, SEPTIN5, SF1, SF3B4, SFMBT1, SFMBT2, SGTB, SH2B1, SH2D4A, SH3BP5L, SH3D19, SH3GLB2, SH3RF1, SH3RF2, SHD, SHF, SHOX, SIX1, SKA3, SKP1, SLA, SLC3A2, SMAD1, SMAD2, SMAD3, SMAD4, SMAP1, SMARCC2, SMN1, SMU1, SNAP29, SNF8, SNRPA1, SNRPE, SNRPF, SNX18, SNX2, SNX32, SNX6, SNX7, SORBS2, SP3, SPC24, SPDYA, SRP9, SRSF1, SRSF3, SRSF8, STAMBP, STK3, STK38L, STRN, STRN3, STX10, STX11, STX12, STX16, STX19, STX1A, STX2, STX3, STX4, STX6, STX8, STXBP5L, SULT1B1, SULT1C3, SUMO1, SUMO2, SUV39H1, SYT2, SYTL1, SYTL3, SYTL4, SYTL5, TAF9, TAF9B, TARS3, TAX1BP1, TBX19, TBX22, TBX6, TCF12, TCF24, TCF4, TEAD1, TEAD2, TEAD4, TECPR1, TEN1, TFDP1, TIAL1, TLX3, TNIP1, TNNI1, TNNI2, TNPO2, TPM4, TRA2A, TRA2B, TRAF2, TRAF3, TRAF6, TRAPPC1, TRAPPC2, TRAPPC2B, TRAPPC3, TRAPPC5, TRIM10, TRIM17, TRIM21, TRIM27, TRIM3, TRIM31, TRIM35, TRIM38, TRIM39, TRIM41, TRIM5, TRIM50, TRIM59, TRIM62, TRIM69, TRIM8, TRMT112, TSN, TSNARE1, TSPYL1, TTC7B, TXK, TXNIP, U2AF1, UBA2, UBA52, UBB, UBC, UBE2D1, UBE2D2, UBE2D3, UBE2D4, UBE2E2, UBE2E3, UBE2G2, UBE2I, UBE2L3, UBE2L6, UBE2M, UBE2Z, UBQLN2, UBTD1, UBTD2, UBXN2A, UBXN2B, USP12, UVRAG, VAMP1, VAMP2, VAMP4, VAMP5, VBP1, VCP, VENTX, VEZF1, VGLL1, VGLL3, VGLL4, VPS26A, VPS26B, VPS28, VPS29, VPS36, VPS45, VPS4B, WASF1, WDR4, WWP2, XIAP, XPOT, XRCC2, XRCC6, YAP1, ZBTB1, ZBTB10, ZBTB12, ZBTB2, ZBTB24, ZBTB34, ZBTB4, ZBTB42, ZBTB48, ZBTB49, ZBTB5, ZBTB6, ZBTB8A, ZBTB9, ZFP91, ZIC1, ZIM2, ZKSCAN3, ZKSCAN4, ZKSCAN7, ZKSCAN8, ZNF121, ZNF124, ZNF138, ZNF143, ZNF16, ZNF165, ZNF17, ZNF175, ZNF18, ZNF202, ZNF232, ZNF24, ZNF250, ZNF260, ZNF286A, ZNF319, ZNF329, ZNF34, ZNF345, ZNF35, ZNF383, ZNF394, ZNF396, ZNF397, ZNF408, ZNF417, ZNF420, ZNF438, ZNF449, ZNF483, ZNF485, ZNF496, ZNF497, ZNF524, ZNF526, ZNF552, ZNF564, ZNF572, ZNF575, ZNF578, ZNF580, ZNF581, ZNF587, ZNF620, ZNF623, ZNF639, ZNF648, ZNF655, ZNF69, ZNF696, ZNF71, ZNF76, ZNF764, ZNF765, ZNF768, ZNF774, ZNF79, ZNF792, ZNF8, ZNF835, ZNF837, ZNF85, ZNHIT3, ZNRF1, ZSCAN12, ZSCAN16, ZSCAN18, ZSCAN21, ZSCAN22, ZSCAN23, ZSCAN25, ZSCAN29, ZSCAN30, ZSCAN32, ZSCAN5B, ZSCAN9
